Paper: PMC4094692
Source: Rummagene, which extracts columns of genes from supplementary tables. Genes are given as human symbols even where the study used another organism, and not in the table's order.

Column: 1757-4749-6-22-S3.docx-0-SampleID
Caption: and an unusual increase in facultative anaerobes and a few aerobic species (Additional file **3**)  Additional file 3: Table S3Total bacterial count by Real time PCR  Click here for file
Genes (6): SP3 SP2 SP5 SP4 SP6 SP1
